Gene lists read by software from the paper's tables and supplementary files (Rummagene). Names were converted to human gene symbols, whatever the organism studied; row order is not kept.

Genes (56): HSP90AA1, TM4SF1, CD74, CD63, HLA-A, UBE2D3, CDC42, CLDN4, CD164, S100A6, IFITM2, TSPAN3, LY6E, P4HB, ITGB1, SPINT2, VPS28, HLA-B, CD9, VDAC1, TACSTD2, APLP2, CD59, BSG, RAB11A, TSPAN8, APP, CLDN7, CD151, VAPA, ITM2B, IFITM3, ARF1, ATP1B1, RPSA, RHOA, VAMP8, TMEM219, HSP90AB1, HLA-E, EEF1A1, CIB1, ATP1A1, TMEM123, HLA-C, MAL2, MUC1, CYBA, EZR, EPCAM, ENO1, HLA-DRA, RTN4, CALR, TMED10, RAC1
Column: 41467_2024_54761_MOESM1_ESM.pdf-10-B2M; 41467_2024_54761_MOESM2_ESM.pdf-6-B2M

Genes (15): HSP90AA1, CD151, TSPAN3, MAL2, ATP1B1, ATP1A1, CD164, SPINT2, EPCAM, TSPAN8, S100A6, MUC1, TACSTD2, CLDN4, TM4SF1
Column: 41467_2024_54761_MOESM2_ESM.pdf-0-Gene

Genes (5): TMEM123, APLP2, VDAC1, CD9, CLDN7
Column: 41467_2024_54761_MOESM2_ESM.pdf-1-BSG

Genes (56): B2M, ENO1, BSG, VAPA, UBE2D3, SPINT2, HLA-E, TSPAN3, RTN4, CYBA, ATP1A1, P4HB, HSP90AA1, VPS28, ATP1B1, EPCAM, HSP90AB1, LY6E, MSLN, TM4SF4, RPSA, CEACAM6, TM4SF1, HLA-B, TSPAN1, CALR, CEACAM5, CD59, CD164, HLA-A, CIB1, MAL2, VDAC1, HLA-DRA, CLDN7, TMED10, EZR, RAB11A, CLDN4, APLP2, TMEM219, ITGB1, RHOA, VAMP8, CD151, APP, CDC42, CD9, ITM2B, ARF1, TMEM123, IFITM2, MUC1, S100A6, TACSTD2, TSPAN8
Column: 41467_2024_54761_MOESM9_ESM.xlsx-Fig1C_E-Unnamed_0; 41467_2024_54761_MOESM9_ESM.xlsx-Fig1F_G-Unnamed_0

Genes (50): CD164, BSG, TMEM219, ATP1A1, CALR, ENO1, ATP1B1, CIB1, LY6E, MUC1, VAMP8, EPCAM, TM4SF1, ITM2B, HSP90AA1, MAL2, RAB11A, RHOA, TSPAN1, TMED10, IFITM2, CEACAM5, EZR, HLA-E, CD9, VPS28, S100A6, P4HB, MSLN, HSP90AB1, HLA-A, HLA-DRA, TMEM123, APLP2, CLDN4, APP, ARF1, ITGB1, CD151, TSPAN3, TSPAN8, SPINT2, CYBA, B2M, TM4SF4, VDAC1, CLDN7, VAPA, RTN4, TACSTD2
Column: 41467_2024_54761_MOESM9_ESM.xlsx-Fig4D_H-Unnamed_0; 41467_2024_54761_MOESM9_ESM.xlsx-Fig4I_J-Unnamed_0

Genes (6): CLDN4, TFF1, CEACAM5, S100P, MUC5AC, TSPAN8
Column: 41467_2024_54761_MOESM9_ESM.xlsx-Fig5J-gene

Paper: PMC11686138
